Paper: PMC4255739
Source: Rummagene, which extracts columns of genes from supplementary tables. Genes are given as human symbols even where the study used another organism, and not in the table's order.

Column: jm501284e.nxml--CYP450_isoform
Caption: Groveland, MA. Test compound concentrations were 0, 0.03, 0.1, 0.3, 1, 3, 10, and **2**  CYP450 Inhibition Assay ConditionsCYP1A2CYP2B6CYP2C8CYP2C9CYP2C19CYP2D6CYP3A4
Genes (7): CYP2B6, CYP2D6, CYP2C9, CYP1A2, CYP2C8, CYP3A4, CYP2C19
